Source: Rummagene, which extracts columns of genes from supplementary tables. Genes are given as human symbols even where the study used another organism, and not in the table's order.

Genes (13): ACTA1 ACTC1 ANGPT2 APOBEC2 EEF1A1 ENO1 FBLN5 HOXA6 LAMB2 PENK RET RSPO3 SEMA3C
Column: pone.0143378.s003.docx-0-Gene_Name
Caption: and detected by quantitative real-time PCR (RT-PCR) to confirm the accurate DGE. All primers (**S1 Table**)  The primer information for RT-PCR.(DOCX)  Click here for additional data file

Paper: PMC4667915
